Paper: PMC7571206
Gene lists read by software from the paper's tables and supplementary files (Rummagene). Names were converted to human gene symbols, whatever the organism studied; row order is not kept.

Column: sensors-20-05437.nxml--Unnamed_0
Caption: given conditions. The effectiveness comparison between iand iisystem is shown in Figure 8 and **Table 5**  The input parameter: score and weightC1C2C3C4C5C6C7
Genes (6): C2 C3 C4A C5 C6 C7
